Paper: PMC12521183
Source: Rummagene, which extracts columns of genes from supplementary tables. Genes are given as human symbols even where the study used another organism, and not in the table's order.

Column: Table1.xlsx-Sheet1-id
Genes (55): PPIH CDIN1 SNRPA1 C4BPA LAIR2 BMS1 TAFA2 MRPS9 TAS2R45 AGK VSIG1 CRYZ FCRL3 KLRK1 ZNF439 ANKRD36B PCID2 AVIL KLRG1 IGK NFATC2 NELL2 SKAP1 A2M GZMB CEP78 RPL12 LMAN1 UBASH3A LILRA3 XCL1 DNAAF11 NEMP2 STMN1 FAHD2A AK5 CD3D CHIT1 SAMD3 TSHZ2 PGM5 TIGIT JCHAIN TARP XCL2 HBZ ARMCX6 CAMK4 PZP IFI27 TRAF5 LIPN NSA2 LDHB RPS23
